Paper: PMC11789630
Gene lists read by software from the paper's tables and supplementary files (Rummagene). Names were converted to human gene symbols, whatever the organism studied; row order is not kept.

Column: Supplemental_Table_S3.csv--Gene
Genes (129): LKAAEAR1, C11orf52, SAE1, ACTC1, FIZ1, TRMU, CEACAM19, MAST1, C11orf91, LPAR5, MFHAS1, CEACAM20, SLC20A2, SLC9B2, ZNF304, YIF1A, ICAM1, TPRX1, TSLIG3C, KLK15, LYG1, ZNF443, MMP12, APOC2, ZNF865, ANO6, VSX1, PHF10, GCM1, LGALS4, KCNC3, WDR87, TERB2, RDH10, ZNF614, SLC39A14, UFC1, LGALS14, BTNL2, SCN3B, SIGLEC6, PFN3, NECTIN2, APOC1, ZGPAT, DPY19L4, CLASRP, MYDGF, LDHAL6B, VASH2, TCF15, PPP1R37, TRIAP1, APOE, HEXA, HMGB1, ZNF234, SCAND1, RTL6, CIMIP7, PVR, CBLN4, CRTC3, HAS1, CNOT3, NUDC, DAPK3, NKPD1, MARK4, CEACAM16, LOXL1, TRAPPC6A, ELSPBP1, MS4A2, IZUMO4, TOMM40, PI15, ZNF140, CLPTM1, NAV2, GEMIN7, MSR1, ZNF341, APOC4, POLR2E, ARHGEF1, DNAJA4, GMIP, SLC5A8, ASAH2B, ILRUN, SPINT3, NKAPL, MS4A4E, AIP, RTEL1, FTCDNL1, NUDT12, OR7G2, EXOC3L2, MMP19, TENT2, UBOX5, TCP11L2, BLOC1S3, SLC1A2, GRIN3B, ROBO4, SCARB2, MAP2K2, MS4A6A, SRSF8, RELB, OXT, RAB8B, LILRA3, BIN1, RNF126, RAB8A, ZNF8, RAP2A, CACNA1A, NUFIP1, LONP1, BCL3, TNFRSF10A, BCAM, CD209, CLEC17A

Column: Supplemental_Table_S4.csv--Gene
Genes (140): EDRF1, HLA-DQB1, RPTOR, RFXAP, HLA-DOA, TCF7, SLC71A2, OR2G3, KCNG1, FOXJ1, MOG, SDHAF4, PGM5, KDM1B, ZFP57, GPX5, ANXA13, PHAF1, SRGAP2B, MRRF, BRD2, HLA-E, CTU2, NBPF26, RANBP9, AGAP4, RIMS1, LST1, BTNL2, ZKSCAN3, CMSS1, PPP1R11, GOLGA8J, HLA-F, CIART, TFAP2D, ZSCAN12, FNDC9, CLEC16A, HLA-DQA1, TRIM26, KBTBD13, TAP1, ST7, TMEM208, EXOC2, MAMDC4, SH3BP4, PTN, ANKRD66, CIMAP1A, SUN5, GRM4, PLCE1, C6orf136, MR1, ADAM30, ARK2C, CAVIN1, SEC22B, TRIM10, CSH2, ZSCAN31, HLA-DMB, BAG6, ZNF155, PIGU, PPP1R10, TJP2, RGL2, KNDC1, SAMSN1, B3GALT4, MICA, ADRA2A, RNF5, HLA-DRA, SRGAP2C, LRRC27, TMPRSS2, UGT2B11, MPC1, TCF19, EHBP1L1, TLL2, PSMB8, PPIAL4H, GZMK, CHKA, TTC7A, SGSH, IFIT3, CHCHD6, APOBR, SCRT1, HLA-DRB1, CRP, TAGLN3, EFCAB3, H4C4, RPL22L1, MDC1, OR2J3, BTN2A2, PGC, AARS2, HLA-DPA1, PIK3AP1, POLR1H, CFAP20, ANKRD29, RPN2, OR2J1, TSBP1, GRK7, ANXA7, TRIM27, OR5B2, CD109, TBC1D3F, SMAP1, OR52E6, IL33, MSH3, UGT2A1, PPIAL4F, KRT19, AGMAT, UBE2W, POU3F2, MDFI, ZSCAN23, NCOA3, NEUROD2, ZBTB24, CEACAM18, TRARG1, MTARC2, TAPBP, KRTAP1-4
